Paper: PMC6960076
Gene lists read by software from the paper's tables and supplementary files (Rummagene). Names were converted to human gene symbols, whatever the organism studied; row order is not kept.

Column: WJGO-12-1.nxml--Market
Caption: specificity. The approved biomarkers and candidate biomarkers of GI cancer are summarized in Table **4**  Current progress of biomarkers associated with diagnosis, prognosis, prediction of therapeutic response in gastrointestinal cancer (excluding liquid biopsy)HER2KRASNRAS,BRAFKDRVEGF-DAKTPTENNTRK fusionALKPOLEMMRPD-L1Tumor infiltrating lymphocyteCagAGastrokine 1MEKPIK3CATP53CTNNB1APCIGFR-!RSFRP2UGT1A1SMAD4,METCDKN2AATMBLM,BRCA1/2,ARID1ACRCCDH1CCNE1RHOACCND1FBXW7NOTCH1NOTCH3YAP1
Genes (33): FBXW7, CD274, PTEN, UGT1A1, MRC1, CCNE1, CCND1, APC, ERBB2, CTNNB1, NRAS, CDH1, KDR, ALK, SMAD4, MET, ATM, YAP1, POLE, NOTCH1, TP53, VEGFD, AKT1, BLM, SFRP2, CDKN2A, KRAS, MAP2K7, BRAF, RHOA, PIK3CA, ARID1A, NOTCH3
